Paper: PMC11376564
Gene lists read by software from the paper's tables and supplementary files (Rummagene). Names were converted to human gene symbols, whatever the organism studied; row order is not kept.

Column: pone.0308035.s001.docx-0-Gene_symbol
Genes (8): MYBPC3, MIB1, MYH7, TNNT2, TTN, KCNQ1, DSP, SCN5A

Column: pone.0308035.s001.docx-1-Gene_symbol
Genes (26): TNNI3, DSG2, BAG3, PRDM16, MYPN, MYH7, RYR2, ACTN2, MYO6, LDB3, SELENON, DTNA, NEXN, TBX20, ACTC1, TGFB3, GLA, TRIM63, MYOZ2, PKP2, JUP, ABCC9, PDLIM3, TTN, ANKRD1, LMNA
